Source: Rummagene, which extracts columns of genes from supplementary tables. Genes are given as human symbols even where the study used another organism, and not in the table's order.

Genes (7): C1QL3, KRT14, KRT15, KRT20, KRT5, KRT7, KRT82
Column: mgen-12-01554-s002.xlsx-S6-Unnamed_5

Paper: PMC12799292
